Paper: PMC5992281
Gene lists read by software from the paper's tables and supplementary files (Rummagene). Names were converted to human gene symbols, whatever the organism studied; row order is not kept.

Column: Table_1.docx-0-Gene
Caption: Click here for additional data file
Genes (6): ULBP2, ULBP1, GAPDH, MICA, ULBP3, MICB
